Gene lists read by software from the paper's tables and supplementary files (Rummagene). Names were converted to human gene symbols, whatever the organism studied; row order is not kept.

Genes (11): BAX BCL2 BUB1 CASP3 CASP9 GAPDH H2AX PCNA PRKDC XRCC5 XRCC6
Column: 13046_2024_3086_MOESM1_ESM.pdf-4-Target_Gene

Paper: PMC11167950
